Paper: PMC13691123
Gene lists read by software from the paper's tables and supplementary files (Rummagene). Names were converted to human gene symbols, whatever the organism studied; row order is not kept.

Column: 41467_2026_77923_MOESM5_ESM.xlsx-Sheet1-Supplementary_Data_3_Gene_list_for_KEGG_hsa04080_Neuroactive_ligand_receptor_interaction
Genes (213): ADCYAP1R1 ADORA1 ADORA2A ADORA2B ADORA3 ADRA1A ADRA1B ADRA1D ADRA2A ADRA2B ADRA2C ADRB1 ADRB2 ADRB3 AGTR1 AGTR2 APLNR CALCRL CGA CHRM1 CHRM2 CHRM3 CHRM4 CHRM5 CHRNA1 CHRNA2 CHRNA3 CHRNA4 CHRNA5 CHRNA7 CHRNB1 CHRNB2 CHRNB3 CHRNB4 CHRND CHRNE CHRNG CNR1 CNR2 CRHR1 CRHR2 CSH1 CTSG CYSLTR1 DRD1 DRD2 DRD3 DRD4 DRD5 EDNRA EDNRB F2 F2R F2RL1 F2RL2 FPR1 FPR2 FPR3 FSHB FSHR GABBR1 GABBR2 GABRA1 GABRA2 GABRA3 GABRA4 GABRA5 GABRA6 GABRB1 GABRB2 GABRB3 GABRD GABRE GABRG1 GABRG2 GABRG3 GHR GLP2R GLRA1 GLRA2 GLRA3 GLRB GNRHR GPR156 GPR37 GPR37L1 GPR39 GPR55 GPR83 GPRC6A GRIN3A GRIN3B GRM1 GRM2 GRM3 GRM4 GRM5 GRM6 GRM7 GRM8 HCRTR1 HCRTR2 HRH3 HTR1A HTR1B HTR1D HTR1E HTR1F HTR2A HTR2B HTR2C HTR3A HTR3B HTR3C HTR3D HTR3E HTR4 HTR5A HTR6 HTR7 KISS1R LPAR1 LPAR3 LPAR6 LTB4R MC1R MC2R MC3R MC4R MC5R MLNR MTNR1A MTNR1B NMBR NMUR1 NMUR2 NPFFR2 NPR1 NPR2 NPR3 NPY1R NPY2R NPY4R NPY5R NTSR2 OPRD1 OPRK1 OPRM1 OXTR P2RX1 P2RX2 P2RX3 P2RX4 P2RX5 P2RX6 P2RX7 P2RY1 P2RY11 P2RY12 P2RY13 P2RY14 P2RY2 P2RY4 P2RY6 PGR PROKR1 PROKR2 PTAFR PTGDR PTGDR2 PTGER1 PTGER2 PTGER3 PTGER4 PTGFR PTGIR QRFPR RAMP1 RAMP2 RAMP3 RARB RORA RORC RXFP1 RXFP2 RXFP3 RXFP4 S1PR1 S1PR2 S1PR3 SCTR SLC6A1 SLC6A11 SLC6A12 SLC6A13 SLC6A14 SLC6A15 SLC6A16 SLC6A17 SLC6A18 SLC6A19 SLC6A2 SLC6A20 SLC6A3 SLC6A4 SLC6A5 SLC6A6 SLC6A7 SLC6A8 SLC6A9 TAAR1 TAAR2 TAAR9

Column: 41467_2026_77923_MOESM9_ESM.xlsx-sFig_1-Unnamed_1
Genes (6): AGXT FST SIT1 STX2 TST TWIST1
